Paper: PMC11686037
Source: Rummagene, which extracts columns of genes from supplementary tables. Genes are given as human symbols even where the study used another organism, and not in the table's order.

Column: 41467_2024_55002_MOESM7_ESM.xlsx-FigureS1-Figure_S1_A
Genes (10): C7, C2, CD4, C3, FOXP3, C4A, C9, C6, CTLA4, C5

Column: 41467_2024_55002_MOESM7_ESM.xlsx-Figure_S6-Figure_S6A
Genes (6): C6, C3, C5, C4A, C7, C2
